Paper: PMC6211550
Gene lists read by software from the paper's tables and supplementary files (Rummagene). Names were converted to human gene symbols, whatever the organism studied; row order is not kept.

Column: 12920_2018_407_MOESM6_ESM.docx-0-Gene
Caption: related to survival time by univariate Cox analysis of 228 hub genes (Additional file **6**)  Table S1. Top ten prognostic genes identified from Cox regression analysis. (DOCX 21 kb)
Genes (10): MXRA8, CAVIN1, UPP1, PLAUR, EFEMP2, MED10, PTPRN, PDIA4, SOX21, OSMR
